Source: Rummagene, which extracts columns of genes from supplementary tables. Genes are given as human symbols even where the study used another organism, and not in the table's order.

Genes (8): BAX, BCL2, FABP3, FABP5, FABP7, GFAP, TOMM20, VDAC1
Column: mmc2.docx-0-Designation
Caption: Multimedia component 2

Paper: PMC9727700
